Paper: PMC9168984
Gene lists read by software from the paper's tables and supplementary files (Rummagene). Names were converted to human gene symbols, whatever the organism studied; row order is not kept.

Column: Table_2.xlsx-Sheet1-uni_cox_sig_gene
Caption: 62 upregulated DEGs were associated with the prognosis of LGG (p < 0.05) ( **Supplementary Table S2**)  Click here for additional data file
Genes (86): ASPM, HOXD3, CENPA, RAD51, GPR65, KCNJ3, CLSPN, KSR2, DLGAP5, WSCD2, MCF2, KCNJ11, CSMD3, KIF4A, HOXA4, ITPRIPL1, PLK4, GNAL, ARHGAP11A, PPP4R4, WDR76, SACK1D, ZNF90, BUB1, CACNG2, CDC25C, FAM133A, SEMA4A, RAB42, KIF14, CALN1, ARHGAP11B, RTKN2, FAM111B, NCAPG, DEPDC1, RUMY4, SGO1, CENPK, KCNAB1, EXO1, CENPI, PDIA5, CDCA2, SGSM1, E2F2, CKAP2L, MCM10, KCNK4, MND1, NEK2, PTPRT, SHISA9, HOXA1, ESPL1, XRCC2, GINS1, AMZ1, OIP5, TMEM63C, SHCBP1, SKA1, REPS2, CEP55, SKA3, HMMR, DEPDC1B, SPHKAP, GAS2L3, HMGCLL1, SGO2, TRIP13, CENPE, NEIL3, KIF18A, POC1A, IGF2BP3, KNL1, MN1, KIF20A, KIF23, CDCA4, ESCO2, DEGS2, HGF, TTK
